Source: Rummagene, which extracts columns of genes from supplementary tables. Genes are given as human symbols even where the study used another organism, and not in the table's order.

Genes (7): ANPEP, CD24, CD44, HLA-G, NT5E, PROM1, THY1
Column: cells-12-01630.pdf-1-Marker

Paper: PMC10296948
